Paper: PMC7415395
Gene lists read by software from the paper's tables and supplementary files (Rummagene). Names were converted to human gene symbols, whatever the organism studied; row order is not kept.

Column: ijmsv17p1879.nxml--ID
Caption: Table **7**  The clinical correlation analysistSLC10A2CXCL1ESM1INHBASTC2TDGF1GLP2RriskScore
Genes (8): HOXC11 MYH11 PDX1 TFAP2A ELF5 CBX2 SPIB SALL4

Column: ijmsv17p1879.nxml--IRGs; ijmsv17p1879.nxml--Gene
Caption: Table **7**  The clinical correlation analysistSLC10A2CXCL1ESM1INHBASTC2TDGF1GLP2RriskScore
Genes (7): GLP2R CRIPTO ESM1 STC2 INHBA CXCL1 SLC10A2
